Paper: PMC9830730
Gene lists read by software from the paper's tables and supplementary files (Rummagene). Names were converted to human gene symbols, whatever the organism studied; row order is not kept.

Column: 12864_2023_9110_MOESM1_ESM.docx-0-Name
Caption: were designed using the Primer3Plus software [50] based on the sequences listed in Table S**1**  Additional file 1: Table S1. Sequences of primers used in Real-Time PCR validation for differentially expressed protein-coding genes and reference genes
Genes (13): COL6A1 COL1A1 WDR37 PIK3C2A C4A PYCR1 PTGIS ACTB SELENOI ACSL4 LIFR GAPDH COL1A2

Column: 12864_2023_9110_MOESM5_ESM.xlsx-TableS5-gene_name
Caption: In silico investigation revealed the existence of the 4**5**  Additional file 5: Table S5. Differences in alternative allele fraction for significant allele-specific expression sites identified in the porcine pulmonary arteries affected by embolism
Genes (242): NBAS JADE2 ERCC6 DHX35 MFNG PLPPR4 CCL5 TM9SF4 MXD4 CHORDC1 RNH1 NSUN4 HIVEP1 TMEM70 KHDC4 POMGNT1 VPS35L ZBTB16 GGA1 LAMB3 PPP2R5B ADGRA3 ARL2 ACSL5 CENPM SLU7 SULF1 FOXN2 USP3 CNNM4 SLC45A4 GPHA2 NPHP1 PNP CCDC170 HEATR9 THY1 ULK2 MMADHC GDE1 CDK6 OGFRL1 CORO2B E2F4 ADIPOR2 IL16 MRE11 POLD2 PARP1 DCLK1 PRKAG3 KCNJ15 IFT52 SNX15 TSPAN11 BANK1 SMG1 KCTD9 COQ7 ZNF862 MTRR CERS5 ITGA8 CCAR2 PTGFR CCM2L C5orf15 SLC3A2 PLEKHA6 KSR1 HECTD3 ENTPD4 CHD1L PTPRA LIMA1 ZNF783 BDP1 GRAP2 DGKH TMEM208 GRK5 PTPRE MINDY2 PI4K2B CCDC3 BNIP3L UTRN KLF10 DUS4L GLRX3 FAM13A TMEM214 FADS1 RNF150 SLC8A1 PATJ OGA VTI1A ITGAM MRPS26 TSPAN1 CNNM3 NNT SACK1F RELB PIP4P1 HSPA9 HMGCS1 APEX1 BATF2 SEC23B TTYH2 MGAT3 C5orf24 CLPTM1 GTF2IRD1 NUP205 FSD1L ATG2A NADK2 CHST10 BMP1 DPYSL3 IL7R HM13 POLR3D PREX2 UBXN2B TCF7 THUMPD2 CACNA2D4 SLC39A8 CDC42EP3 LARS1 ACSS1 ARAP2 BLVRA KNOP1 KIDINS220 FEN1 TSPO DZANK1 SLC12A4 CD247 DDX17 COL14A1 PKD2 PNPO RARRES2 MMP2 SUOX JCAD PARVB NSFL1C ARL6IP1 ERG PSEN2 SH3RF2 EIF3L AGBL5 KLF6 DENND3 TMTC3 AEBP1 CMPK1 PRSS8 TULP3 FRRS1 GALNT18 EMILIN1 RAB31 R3HDM1 DENND2A TTLL12 ITPR1 GAB1 DMPK BOD1L1 CHRAC1 CYP27A1 WWP2 POC1A ELMO3 TMEM50A AKAP11 NFYC GPRC5A FBLN1 KHK TMEM33 BTBD9 SESN3 FHOD1 RAI14 SMIM26 RNASE4 RPS15A PML NHSL1 DMWD ZFAND3 EHD1 KDELR3 NTAQ1 SEC31A MS4A2 RPL38 CDC42BPG KAT8 ARHGAP21 PLAC9 SPINDOC DLC1 MAPRE3 ADAMTS12 CTSC ZNF18 RWDD4 ZDHHC6 BACH2 TMC5 PLEKHA1 TMEM178A HSPG2 LITAF E2F6 BTBD19 ACER3 ZBED8 FLOT2 PTDSS2 UROD TAX1BP1 ID2 COL4A2 SKP2 PDXP WDR5 PLEKHA7 BCAP29 LRRC42 EPHX2

Column: 12864_2023_9110_MOESM2_ESM.xlsx-DEGs-Unnamed_4
Caption: them, 473 TARs were classified as DEGs, which encoded protein sequences (Fig. 4; Table S**2**)  Additional file 2: Table S2. Differentially expressed protein-coding genes identified in the porcine pulmonary arteries affected by embolism
Genes (434): GLIS2 PLPP4 ANO1 FSCN1 DOCK9 KIAA1191 CCDC167 ZBTB7C LMX1A KLHL8 GPCPD1 PYCR1 KDM3A PLTP WNT9B MTMR11 BRK1 P4HA1 SFRP2 ANGPTL1 TRMT1 DESI1 PIBF1 PCBP3 MYZAP DAD1 IL2RB CLEC11A RASAL2 PAPSS2 CFLAR FAM3C CTSO INPP5F NOTCH4 ZMAT5 POGK CNPY2 C9orf72 SHMT2 RFNG AR SIM2 CYRIA FBXO38 CNKSR3 WDR37 TRIM28 BIN1 SERPINH1 PPP1R11 COQ4 BEAN1 RAD51C KLF9 TMC7 GGCX BCLAF3 GRK5 UPB1 MVB12A FKBP10 SELENOI ARMCX4 RASA4B USP38 PHOSPHO1 ENTPD4 HIPK2 FKBP14 LMBRD2 PITX3 EVC SLC4A11 C2CD2L COL6A2 ANPEP JPH4 GDF6 RARG MRAP2 SLK SPOUT1 TRUB2 ACKR3 IMPDH1 CACNA1I MTUS1 GUSB HGSNAT CEP120 BRD8 DIRAS2 CNPY3 GTF3C4 CPEB4 WDR26 LIPC CPZ TXNDC5 PSMD12 MXRA8 LYRM4 GAS2L1 ZNF366 UGDH VASN MMP28 IL1R2 OSTC CCN5 SKI HCFC1R1 TMEM45A SLC36A4 TMEM151B FANCF CAMKMT ARMC12 EMILIN1 PKDCC CRACDL NUP88 CSPG4 PRDX4 PTGIS KCNB1 CHD3 ARMC10 MDFI SLTM RARRES2 ME3 MTHFD2L NIPA1 TRNP1 FOXK2 SLC35E2B COLEC11 CSTF3 HOXD9 GADD45A SEMA3D FHOD1 PCTP NSMCE2 CAVIN3 PIAS2 BEND7 BNC2 GAPVD1 FBLN1 IFT25 HS3ST1 PGLS CLIP1 DGKD TTC7A GLI3 UBR3 DNAJB11 CDK4 TMEM158 PTPRB GRIN3A ATP9B KCNK12 PTN MS4A4A FCGRT COL1A2 SECISBP2 GPR20 RRBP1 RAB26 EPHB2 DCTD IPO11 RCN1 MROH2B SAMD1 TRIB2 RAB3IL1 SFXN2 GXYLT2 IGSF9B FBXO21 P4HA2 VXN SUCNR1 DAP ACBD7 IMPG2 INTS4 UBTF JPT2 ID4 HCAR1 CDHR5 VEZT MARCHF6 TMED3 GOLGA7 SEZ6L C7 TMCC3 C4A STC1 SKOR1 PIGL FOXC1 HMGN2 CREB3L1 SLC27A3 LMAN2 PCDH15 TFPI POLD4 CLVS1 IGFBP6 SGK1 TMEM204 TP53I3 NANOS2 DBN1 HOXB5 NAMPT NFE2L2 CRABP2 TP53BP2 USP45 MEOX1 TACC1 AMHR2 ADGRV1 SLC16A14 PIK3C2A WWP1 RBCK1 MARCHF7 UBQLN4 ARSI SLC12A8 S1PR2 CALR IL33 ASAP1 ARL4D SMARCB1 MS4A7 KCNK6 BAALC TBCD EEF2KMT HIPK3 CD248 GDF7 DOCK5 INTS12 TMEM8B KCND1 CAD PUM1 TIMP2 CDKN1C WIPI2 GDF11 RNF216 ZNF655 PLD5 OXR1 TRAM2 ZNF469 AHNAK2 N4BP2L2 PPIB CNP MAS1 GSAP SOD3 PRSS53 WHAMM SNX16 PDIA6 CHUK PRRX2 COMMD10 THBS2 AGO4 ACSL4 R3HDM2 DDOST BEST3 GREB1L H1-3 MCC NUDT18 MON1B DCLK2 P3H4 PEF1 PLEKHH1 PTCH2 NT5DC3 ABCC8 TRIQK KIAA1755 CCDC85A ATP8B3 GLRX2 MPP3 SBF2 P2RY1 SERPING1 TMEM175 USP43 TBC1D8 B3GNT9 SLC27A5 PHETA2 PDZD8 OTUD7B KCNT1 HUNK ACKR4 TUT7 TTYH3 PLEKHA1 COL1A1 TMEM106C ZBED8L RASGEF1B GEMIN8 TP53INP1 VAX2 GAMT DNMT3L NPM2 YTHDC1 SFXN3 IKBKB IER5L STOM OGFRL1 PRICKLE1 FKBP5 DYNLL1 ACER2 SOX8 NKX6-1 SND1 ARFGAP3 APBB2 EXOC4 ENTREP1 HTRA3 TIPE3 PDIA4 RASSF10 WT1 PLIN2 RWDD2B XRCC4 RAB27B TTC27 DACT2 OSBPL11 AAAS HM13 LOXL4 CD5L ARHGEF12 PRKCE FZD7 MAZ VAMP1 KAT2A SNAI2 SPSB3 HOXB2 PELI1 NCKAP5L GCHFR SERPINF1 ZNF24 DAGLB ATOH8 PLAC9 SMIM14 WAC DENND5B DMGDH MAP2 SLC1A2 PARD3B DKK2 XTBD1 RPA2 CEP164 SKIDA1 XDH SPIN4 PTEN DDX42 KBTBD2 RNF146 CRLF1 NFIB UBE2B MEIKIN RPUSD3 HOXB3 ZNF706 TRMT11 MANSC4 CCDC97 LTC4S NFE2 RORA PAQR7 EVC2 VPS54 NOP53 IGSF5 MMP8 TMEM234 MOXD1 PTPRM SAMD11 PLOD2 FOXP4 PYCR2 GUCY1A1 PLPPR1

Column: 12864_2023_9110_MOESM4_ESM.xlsx-MXE-gene_name
Caption: splicing detection algorithm (rMATS) allowed the identification of 136 666 alternative splicing events. The 3**4**  Additional file 4: Table S4. Differentially alternative splicing events discovered by rMATS tools. Five alternative splicing event types show an imbalance in the percent splicing inclusion (PSI) values between CTR and PA-E libraries
Genes (20): OXNAD1 P4HA2 TMEM68 TENT2 EIF2AK4 ZNF326 MAP4K4 ZWILCH EDEM2 ABI3BP AKR1A1 PLA2G7 B3GLCT GINM1 EPB41L3 ABLIM1 MTRR TPM1 PRKAG2 PLA1A

Column: 12864_2023_9110_MOESM4_ESM.xlsx-A3SS-gene_name
Genes (38): WASF3 CARS1 PRPF3 SRSF5 UROS DPM1 PHLDB1 TPRKB KLHL42 SMARCA1 UNC50 PHC3 ZMIZ2 KLHL8 MX2 CD200 WDR37 ADAM15 TAPBPL TPST2 CYB5A IRF8 NUP210 MAPK8 CFAP418 HDAC5 NHSL1 MYORG CRELD1 TCOF1 DIAPH1 ZNF830 ZNF236 TIMMDC1 MAPK14 MYLK QRSL1 PIEZO1

Column: 12864_2023_9110_MOESM4_ESM.xlsx-A5SS-gene_name
Genes (32): PTGS1 GOLGA7B PHACTR4 CTBP1 KCTD15 HNRNPA3 PROS1 CLCC1 STEEP1 ERCC2 CSNK1A1 TIAL1 UBR1 ENTPD4 ZMIZ2 SLC8B1 XPNPEP2 RBM41 SPEF1 SLC9D1 SLCO2A1 HNRNPH3 MTRR SERPINB6 KLF6 HES1 CABIN1 SNED1 CEP112 FAN1 TRAF2 SGSM3

Column: 12864_2023_9110_MOESM4_ESM.xlsx-RI-gene_name
Genes (53): TPM2 GHR TIMMDC1 CARF PTX4 PCED1A MTUS1 ILKAP GSTA4 UBFD1 SUPT20H SLC25A6 ENTPD4 UBP1 RBM14 IL17B HNRNPH1 DIAPH1 ADARB1 PPFIBP2 DDX17 CARD9 SIGLEC1 TTC19 ARHGEF7 CFAP418 RAD18 ALDH3A1 GTF3A KCP TPD52 R3HDM2 BMPER GSAP CYP4F3 WIPI1 KDM5D HYAL3 CERK HMGN3 CD163 RBM10 NUBP2 CRELD1 NSD3 RANGAP1 CYP20A1 TSPOAP1 OSER1 SLC9A5 ERCC2 ADORA3 RABGAP1L

Column: 12864_2023_9110_MOESM4_ESM.xlsx-SE-gene_name
Genes (107): CFAP68 MMAB GPBP1 TMEM161B RBM10 ZDHHC4 DEF8 ARFIP1 DMP1 SLC39A14 PWWP3B UBN1 ALKBH6 HNRNPA2B1 HNRNPH3 JAM2 PYM1 TBC1D31 GEMIN8 ZNF792 NSUN2 SEMA6D EIF2AK4 COXFA4L2 GGPS1 TIAL1 BRD1 CNTN3 DDX41 CCDC136 NUDT13 EIF2AK2 SLC26A2 OXNAD1 MCF2L FLOT2 OPHN1 AGAP1 SLC7A7 DPP4 MAPK1IP1L ABI3BP TPM1 SEC31A OGA PGGHG RALGPS1 STAB1 RNASE4 FKBP7 PARD3 PSME3IP1 ARGLU1 MBNL3 CNPY3 SERINC3 MAP4K4 SH3D19 SLC5A10 UBQLN4 NUB1 LRRC2 TAF15 EPB41L2 RPH3AL HIRA DENND2B CNNM3 EPB41L3 PHC3 ATP2B1 PLA2G7 CYP4F8 FBF1 ODF2L SLC25A27 ANKRD11 UROS EDEM2 ZMYND11 MUL1 FAM13B MPPE1 BAG2 AKR1A1 MICU3 FAM120C SUN1 CMTR1 CLCC1 UBR3 LUZP1 VIRMA MTNAP1 KIAA0513 HACD1 TASOR2 PABPC4 PACSIN2 UBFD1 SRSF7 ZWILCH SFMBT2 GFM2 UBAP2L APEH TPRKB
